Source: Rummagene, which extracts columns of genes from supplementary tables. Genes are given as human symbols even where the study used another organism, and not in the table's order.

Genes (13): CSF2, GAPDH, MMP7, DKK1, CD44, PLCG2, TCF7, NFATC2, FZD4, PTPN11, TNFRSF10D, IFITM1, NFATC4
Column: v1.xml-Table_1-Gene_name

Paper: PMC13680060
